Source: Rummagene, which extracts columns of genes from supplementary tables. Genes are given as human symbols even where the study used another organism, and not in the table's order.

Genes (9): CABIN1, FRG1, IL17REL, LFNG, MSH4, MYRF, SGSH, UTRN, ZNF577
Column: gutjnl-2019-319706supp001.xlsx-Supplementary_table_8-Unnamed_5

Genes (11): CABIN1, DNAI4, FRG1, IL17REL, LFNG, MSH4, MYRF, SEC16A, SGSH, UTRN, ZNF577
Column: gutjnl-2019-319706supp001.xlsx-Supplementary_table_11-Unnamed_1

Genes (22): BTBD8, BTNL2, C1orf105, CCDC122, CELA1, CELA2A, DGKA, GALNTL5, HLA-B, HLA-DRB1, ITM2C, LGMN, LRRK1, MAN1A2, NDST1, NFKBIZ, NOTCH4, PRSS54, SLC37A3, TET2, TNFSF15, TRIO
Column: gutjnl-2019-319706supp001.xlsx-Supplementary_table_12-Unnamed_4

Genes (11): ACSM4, C11orf16, CD160, CHRNA7, FPR2, RNF115, RPS3A, SPATC1L, ZAN, ZHX1, ZNF396
Column: gutjnl-2019-319706supp001.xlsx-Supplementary_talbe_14-Supplementary_table_S14_Top_20_gene-based_associations_between_CNV_and_microbial_taxa_pathway

Paper: PMC7815889
